Gene lists read by software from the paper's tables and supplementary files (Rummagene). Names were converted to human gene symbols, whatever the organism studied; row order is not kept.

Genes (190): CYP2C19, CALHM1, IFIT1, IFIT3, COX15, STAMBPL1, ANKRD1, CYP2C9, CYP17A1, C10orf95, CH25H, LZTS2, OGA, NDUFB8, COL17A1, SEC31B, FAM25A, HTR7, HIF1AN, PAX2, KIF11, SEMA4G, ARL3, PGAM1, KIF20B, STN1, DNTT, GOLGA7B, RPP30, SHLD2, TBC1D12, SLC16A12, TM9SF3, CNNM1, ACTR1A, TAF5, ERLIN1, PYROXD2, CYP2C18, CUEDC2, GRID1, KLLN, FGF8, HPS1, IFIT2, LDB1, PTEN, BLNK, CWF19L1, PIK3AP1, TLL2, HHEX, PPRC1, TCTN3, LGI1, LOXL4, PI4K2A, SFXN2, MMS19, ACTA2, ZDHHC16, PITX3, FRAT2, MMRN2, HPSE2, LDB3, SLC35G1, HECTD2, CEP55, SFRP5, DPCD, KCNIP2, TRIM8, ENTPD7, NPM3, FBXL15, ATP5MK, PPP1R3C, SLIT1, ATAD1, SORCS1, IFIT5, TNKS2, CC2D2B, PLCE1, GLUD1, CNNM2, UBTD1, MARVELD1, PANK1, ACSM6, ITPRIP, MRPL43, DNMBP, BLOC1S2, BORCS7, AVPI1, IDE, CPEB3, POLL, WAPL, MORN4, PDLIM1, CFAP58, HELLS, NFKB2, CUTC, RRP12, SFR1, AS3MT, WNT8B, RNLS, MARCHF5, RBP4, ARHGAP19, ANKRD2, SLK, CFAP43, HPS6, LIPA, LIPK, LBX1, SFXN3, ARMH3, LIPM, MYOF, GBF1, SUFU, ABCC2, OPALIN, CPN1, FRA10AC1, NOC3L, BMPR1A, ELOVL3, FAS, GOT1, NT5C2, SH3PXD2A, ALDH18A1, TLX1, SORBS1, CALHM3, BTRC, OPN4, EXOSC1, CHUK, PSD, CYP26A1, ENTPD1, SCD, HOGA1, KAZALD1, NKX2-3, PCGF6, SLF2, FRAT1, CRTAC1, CYP26C1, LIPN, CALHM2, GSTO2, INA, SLC68A1, PKD2L1, LIPJ, PDCD11, MINPP1, PAPSS2, NOLC1, FBXW4, CCNJ, ANKRD22, FGFBP3, PCGF5, C10orf62, PDZD7, IFIT1B, SLC25A28, ZNF518A, BTAF1, EXOC6, LCOR, LIPF, GSTO1, ZFYVE27, SORCS3, CYP2C8, SNCG, PDE6C
Column: 13104_2015_1213_MOESM1_ESM.xlsx-Table_S2-Table_S2_Gene_content_of_the_identified_CNVR

Genes (197): NDUFB8, CYP2C9, ATP5MK, BLNK, CYP17A1, CWF19L1, SFRP5, IFIT1B, FRAT1, C10orf62, RNLS, PLCE1, PITX3, LIPM, LGI1, NUTM2A, FGFBP3, MORN4, CH25H, AS3MT, KIF11, LIPF, IFIT3, RRP12, CNNM2, CEP55, CALHM1, CYP2C8, SEC31B, IFIT1, TNKS2, KLLN, ALDH18A1, NUTM2D, C10orf95, ACSM6, ATAD1, TBC1D12, PSD, PANK1, SFXN2, HHEX, BLOC1S2, AVPI1, SHLD2, LZTS2, CPEB3, OPN4, DPCD, SLC68A1, PAX2, PDCD11, LDB3, TCTN3, NOLC1, GOT1, LIPN, TAF5, CNNM1, INA, CYP26C1, GBF1, FRAT2, WAPL, BTAF1, MYOF, ACTR1A, COX15, CYP26A1, FFAR4, TWNK, LIPA, PI4K2A, CUEDC2, SFXN3, PGAM1, CFAP43, ZFYVE27, ADIRF, BORCS7, GSTO1, LCOR, NPM3, LIPJ, PTEN, HTR7, SORBS1, BTRC, OPALIN, BMPR1A, SNCG, RPP30, UBTD1, ARL3, ARHGAP19, CYP2C19, CHUK, TRIM8, PIK3AP1, FAS, DNMBP, CRTAC1, CYP2C18, PPRC1, IFIT2, IDE, CALHM3, TLL2, MMRN2, HPS1, ACTA2, LBX1, NKX2-3, MRPL43, NEURL1, KAZALD1, SEMA4G, PKD2L1, HPSE2, CUTC, SCD, HIF1AN, FBXL15, FAM25A, MARVELD1, SFR1, HELLS, HECTD2, LOXL4, TM9SF3, PCGF6, SLC25A28, GSTO2, ANKRD2, HPS6, CC2D2B, NOC3L, STN1, FRA10AC1, MARCHF5, LIPK, WNT8B, R3HCC1L, SLC35G1, EXOSC1, LDB1, CFAP58, SLC16A12, ANKRD1, ENTPD7, OGA, PAPSS2, CPN1, SLK, PDLIM1, POLL, PDE6C, SH3PXD2A, NT5C2, PYROXD2, ELOVL3, ERLIN1, EXOC6, WBP1L, ABCC2, TLX1, GLUD1, PCGF5, SLF2, KIF20B, PPP1R3C, PDZD7, IFIT5, GRID1, SUFU, RBP4, MINPP1, ENTPD1, GOLGA7B, DNTT, FGF8, ZNF518A, MMS19, ARMH3, CALHM2, SLIT1, ITPRIP, HOGA1, FBXW4, ANKRD22, SORCS3, CCNJ, SORCS1, NFKB2, COL17A1, KCNIP2, ZDHHC16
Column: 13104_2015_1213_MOESM1_ESM.xlsx-Table_S2-Unnamed_1

Genes (9): WNT8B, LDB1, BTRC, HHEX, LZTS2, FBXW4, SFRP5, FRAT2, FRAT1
Column: 13104_2015_1213_MOESM1_ESM.xlsx-Table_S7-Unnamed_2

Paper: PMC4473823
